Source: Rummagene, which extracts columns of genes from supplementary tables. Genes are given as human symbols even where the study used another organism, and not in the table's order.

Genes (123): AAK1, ADSS1, AFAP1, AGT, ALMS1, AXL, BHLHE40, BRINP2, BTBD8, C14orf132, CACNA1B, CALN1, CASP3, CCDC186, CDC73, CDO1, CECR2, CEP250, CERS4, CLTC, COL11A1, CPAMD8, CSRNP1, CTNS, CXCL11, DCTN1, DNM3, EHD1, EHHADH, ELMOD1, ENC1, EXOSC1, F2R, FABP3, FAM3C, FBN2, FBXO25, FGF2, FILIP1, FMR1, GEN1, GFRA1, GNAT3, GOLGA6L10, GPHN, GPM6A, GUCY1B1, HOOK3, HPS3, HS6ST2, IGFBPL1, IGSF9B, INKA2, INO80D, ITM2A, JPT1, KBTBD11, LDLRAD4, LHX9, LIN54, LMO3, LRRFIP1, MPRIP, MSN, MTERF4, NAP1L5, NBAS, NCAM2, NEUROD4, NME1-NME2, NOVA2, NUP205, P2RX3, PARD6B, PARM1, PARP14, PDZD2, PFKP, PIGA, PLA2G12A, PPP1R17, PPP1R3B, PREX1, PRKAR1A, PRPF8, PXN, RAD54B, RGS5, RHBDD1, RPTOR, SFRP1, SHISA6, SLC17A8, SLC29A4, SLC2A13, SLITRK4, SMURF2, SNX7, SORBS2, SPON1, SPRY4, SYT4, TAC1, TAPBPL, TBX18, TCF7L2, TENT5A, TFB1M, THADA, THSD7B, TMSB4X, TNC, TRAF3IP2, TRAK2, TRIM5, TSPYL2, UVRAG, VARS1, WDR43, YWHAE, ZNF555, ZNF681, ZRANB3
Column: NIHMS1834785-supplement-5.xlsx-FXS_neuron_DEGs-id
Caption: type and an adjusted p value cutoff of 0.05 (Figures 2A–2M; Tables S3 and **S4**)

Genes (123): AAK1, ADSS1, AFAP1, AGT, ALMS1, AXL, BHLHE40, BRINP2, BTBD8, CACNA1B, CALN1, CASP3, CCDC186, CDC73, CDO1, CECR2, CEP250, CERS4, CLTC, COL11A1, CPAMD8, CSRNP1, CTNS, CXCL11, DCTN1, DNM3, EHD1, EHHADH, ELMOD1, ENC1, EXOSC1, F2R, FABP3, FAM3C, FBN2, FBXO25, FGF2, FILIP1, FMR1, GEN1, GFRA1, GGT1, GNAT3, GOLGA6L10, GPHN, GPM6A, GUCY1B1, HOOK3, HPS3, HS6ST2, IGFBPL1, IGSF9B, INKA2, INO80D, ITM2A, JPT1, KBTBD11, LDLRAD4, LHX9, LIN54, LMO3, LRRFIP1, MPRIP, MSN, MTERF4, NAP1L5, NBAS, NCAM2, NEUROD4, NME1-NME2, NOVA2, NUP205, P2RX3, PARD6B, PARM1, PARP14, PDZD2, PFKP, PIGA, PLA2G12A, PPP1R17, PPP1R3B, PREX1, PRKAR1A, PRPF8, PXN, RAD54B, RGS5, RHBDD1, RPTOR, SFRP1, SHISA6, SLC17A8, SLC29A4, SLC2A13, SLITRK4, SMURF2, SNX7, SORBS2, SPON1, SPRY4, SYT4, TAC1, TAPBPL, TBX18, TCF7L2, TENT5A, TFB1M, THADA, THSD7B, TMSB4X, TNC, TRAF3IP2, TRAK2, TRIM5, TSPYL2, UVRAG, VARS1, WDR43, YWHAE, ZNF555, ZNF681, ZRANB3
Column: NIHMS1834785-supplement-5.xlsx-FXS_neuron_DEGs-gene_name
Caption: type and an adjusted p value cutoff of 0.05 (Figures 2A–2M; Tables S3 and **S4**)

Genes (865): AARS1, AASS, ABCF1, ABHD12, ACACA, ACADVL, ACSL3, ACTG1, ACTN4, ADARB1, ADCY2, ADK, AEBP2, AFG2A, AGAP3, AIG1, AKAP12, AKAP13, AKAP8, AKAP9, AKT2, ALDH18A1, ANK2, ANKRD11, ANKRD12, ANKRD17, ANP32A, ANP32B, ANP32E, AP3B1, AP3D1, APLP2, APP, ARFGEF1, ARFGEF3, ARGLU1, ARHGEF10, ARHGEF9, ARID1B, ARID3A, ARID4B, ARL15, ASAH1, ASH1L, ASPH, ATAD2B, ATAD5, ATF7IP, ATN1, ATP5IF1, ATP5ME, ATPAF2, ATRX, ATXN1, ATXN3, AUH, B3GALT5, BACE2, BACH1, BASP1, BAZ1B, BAZ2A, BAZ2B, BBS9, BCAS3, BCAT1, BCL11A, BCL2L11, BCL9L, BICRA, BIRC5, BMPR1A, BMPR2, BOD1L1, BPTF, BRD10, BRD2, BRD9, BRWD3, C10orf143, C18orf54, C1GALT1, CACNA1B, CACNG8, CALD1, CALM1, CALR, CAPRIN2, CAPZA1, CARD11, CASK, CBL, CBS, CBX3, CBX5, CBX6, CCAR1, CCDC150, CCDC50, CCDC88A, CCDC88C, CCNB1, CCNL1, CCNL2, CD2AP, CDC73, CDCA2, CDH8, CDK13, CDK5R2, CDK5RAP2, CDK8, CDKAL1, CECR2, CELF1, CELF2, CENATAC, CENPC, CENPF, CENPT, CEP120, CEP57, CGGBP1, CHAF1A, CHD2, CHD4, CHD6, CHODL, CHSY1, CIT, CKAP5, CKB, CLASP1, CLASP2, CLASRP, CLIC4, CLINT1, CLIP1, CLIP2, CLK1, CLN8, CNN3, CNOT2, CNOT4, CNOT6, COG5, COL27A1, COL7A1, COP1, COTL1, CPAP, CREB1, CRIM1, CRTC1, CRYBG3, CSNK1A1, CSNK1E, CTBP2, CTDSPL2, CTTN, CTTNBP2NL, CUX1, CWC27, CXADR, CYYR1, DAAM1, DAB2IP, DAPK1, DAXX, DBF4B, DBN1, DCAF16, DCAF6, DCAF8, DCLK1, DCP2, DDRGK1, DDX39A, DDX3X, DDX46, DDX5, DEK, DGKZ, DHX15, DHX33, DIAPH2, DICER1, DIDO1, DKC1, DLGAP5, DNAJC13, DOCK1, DOT1L, DPY19L3, DPYSL3, DROSHA, DSP, DST, DTNA, DTNB, DYNC1H1, DYNC1LI2, E2F3, E2F5, ECT2, EDEM1, EDIL3, EEF1A1, EHBP1, EIF2AK3, EIF2S2, EIF3A, EIF3E, EIF4A1, EIF4A2, EIF4B, EIF5B, ELAPOR2, ELF2, ELOVL5, EML6, ENAH, ENSA, EP300, EP400, EPB41L2, EPC1, EPC2, EPS15, ERBIN, ERCC3, ERCC8, ERICH1, ERP44, ESCO1, ESRP1, ESYT2, EWSR1, EXOC2, EYA2, EZR, FAAH2, FAM169A, FAM199X, FAM228B, FAM229B, FAM234A, FANCL, FAR1, FARP2, FASN, FAT1, FBN2, FBXL4, FBXL5, FBXO34, FBXW11, FER, FGFR1OP2, FIGN, FIP1L1, FLNA, FLNB, FLVCR1, FMNL2, FNBP4, FOCAD, FOXN3, FOXO1, FRMD5, FRMPD4, FSTL1, FUBP1, FUS, GCA, GIGYF1, GJA1, GLCCI1, GLDC, GLG1, GLS, GNAI2, GNAS, GNGT1, GOLGA3, GOLGA4, GOLGB1, GOLIM4, GPATCH8, GPC6, GPM6B, GPR137C, GRAMD1A, GRID2, GRIK2, GRIPAP1, GRK3, GTF2A1, GTF2I, GULP1, H4C6, HAUS6, HDAC1, HDLBP, HELLS, HELZ, HEY2, HMGA2, HMGN1, HNRNPA1, HNRNPA2B1, HNRNPA3, HNRNPC, HNRNPD, HNRNPDL, HNRNPH1, HNRNPLL, HNRNPM, HNRNPR, HNRNPU, HNRNPUL1, HOOK2, HP1BP3, HS3ST4, HS3ST5, HSD17B12, HSD17B4, HSP90AA1, HSP90B1, HSPA8, HSPA9, HTT, HUWE1, IARS1, ICE1, IFNAR1, IFT25, IGF1R, IGF2BP1, IGF2BP2, IMMP2L, IMPA2, INCENP, INPP5F, INSIG2, INTS3, IPO5, IPO7, IQGAP1, IQGAP2, ITM2B, ITPK1, ITPR2, ITPR3, ITSN1, IWS1, JADE1, JARID2, JMJD1C, KANSL1, KAT6B, KAZN, KCNB2, KCND2, KCNT2, KDELR2, KDM1A, KDM2B, KDM4B, KDM5B, KDR, KHDC4, KHSRP, KIAA0319L, KIAA0825, KIAA1958, KIF13A, KIF1A, KIF1B, KIF5B, KIF5C, KLC1, KLHDC10, KMT2A, KMT2D, KNTC1, KRI1, KTI12, KTN1, L1TD1, LAPTM4B, LARGE1, LARP1, LARP1B, LARS1, LDB2, LDLR, LDLRAD3, LENG8, LGR4, LMBR1, LMX1B, LNPEP, LONP1, LRBA, LRCH3, LRFN5, LRP1, LRPPRC, LSM14A, LUC7L, LUC7L3, LYPLAL1, MACF1, MAD1L1, MAF, MAFG, MAML3, MAP4K3, MAP7, MAP9, MAPK9, MARCHF7, MAT2B, MATR3, MAX, MBD2, MBD5, MBP, MCL1, MCM3, MCM3AP, MCM7, MCU, MDK, MDM4, MDN1, MED12L, MET, MIA3, MINK1, MOB3B, MOSPD2, MRPS5, MRS2, MRTFB, MSANTD2, MSH2, MSN, MT-ATP8, MTREX, MVB12B, MYH10, MYH9, MYO10, MYO18A, MYO5A, MYO6, MYSM1, NACA, NAP1L1, NAP1L4, NASP, NAV2, NBPF10, NCBP3, NCOR1, NCOR2, NDUFA12, NDUFA13, NINL, NLK, NOM1, NONO, NOP56, NOP58, NPLOC4, NR4A2, NRDC, NSD1, NSD2, NSMF, NSRP1, NUCKS1, NUCLEOLIN, NUMA1, NUP205, NUP42, NUP58, NXN, OGA, OPCML, OSBPL10, OSBPL1A, OSBPL2, OTUD4, P3H1, PABPC1L, PABPN1, PACRGL, PAK1, PAK2, PAK4, PAN3, PAPOLA, PARP4, PAWR, PAXBP1, PBX1, PCBP2, PCBP3, PCCA, PCDH11X, PCF11, PCM1, PCNT, PCNX2, PCSK5, PDE7A, PDGFA, PDSS2, PELP1, PFN2, PGK1, PGP, PHACTR2, PHC1, PHF14, PHF20L1, PHF21B, PHPT1, PHRF1, PIAS2, PIF1, PIGL, PIP5K1C, PKIB, PLAAT3, PLCB1, PLEKHA5, PLEKHH1, PLXDC2, PMAIP1, PNISR, PNN, PODXL, POLA1, POLE, POLR1D, POU2F1, PPM1G, PPP1CC, PPP1R12A, PPP1R9A, PPP2R5C, PPP4R1, PRC1, PRKACB, PRKCG, PRKDC, PRKG1, PRMT1, PROM1, PRP4K, PRPF40A, PRRC2A, PRRC2B, PRRC2C, PRSS50, PSD3, PSIP1, PSME3IP1, PTAR1, PTBP2, PTGES3, PTMA, PTMS, PTP4A2, PTPN12, PTPN13, PTPN9, PTPRG, PTPRK, PTPRS, PTPRZ1, PUM1, PUM2, PWP1, PYGL, QKI, QSER1, RAB5A, RABEP1, RAD51B, RAD54B, RAI14, RANGAP1, RAP1GAP2, RBBP6, RBM25, RBM26, RBM39, RBM4, RBM47, RBM5, RBM6, RBMS3, RBPJ, RBPMS, RDX, REEP5, RERE, RESF1, REV3L, RFX7, RGL2, RGMB, RIF1, RIMKLB, RIMS2, RNF130, RNF213, RNF214, RNF220, ROBO2, ROR1, RORA, RORB, RPL17-C18orf32, RPL19, RPL23, RPL23A, RPL32, RPL36A, RPL37A, RPL38, RPL39L, RPL4, RPL5, RPRD1A, RPS19, RPS24, RPS4Y1, RPS6, RPS9, RPSA, RRAS2, RRBP1, RRP1, RRP1B, RSF1, RSRC2, RYR1, SAFB, SAFB2, SBF2, SCD, SCG3, SEC31A, SEC63, SEMA6A, SENP6, SEPHS1, SEPTIN11, SET, SETD5, SETDB1, SF3B1, SFPQ, SGMS1, SH3YL1, SHARPIN, SHISA9, SHMT2, SIK3, SKIL, SLC22A23, SLC25A17, SLC38A2, SLC6A6, SLTM, SMAD2, SMAP1, SMARCA4, SMARCA5, SMARCC1, SMARCC2, SMC1A, SMC4, SMIM14, SMYD3, SNRPN, SNTG2, SNURF, SNX13, SON, SORCS1, SORCS3, SOX4, SPATS2L, SPECC1, SPG7, SPP1, SPRED1, SPTAN1, SPTBN1, SRPK2, SRRM1, SRRM2, SRRT, SRSF1, SRSF10, SRSF11, SSB, STAU1, STPG2, STRBP, STXBP5, SUDS3, SUGP2, SUMF1, SUPT3H, SUPT6H, SYMPK, SYN3, SYNCRIP, SYNE2, SYNGAP1, SYT1, SYT6, TACC3, TAF1, TAF15, TAF1D, TAOK1, TARDBP, TBCD, TCERG1, TCF12, TCF4, TCF7L2, TCTN3, TDRP, TENM3, TERF1, TGFBR2, THAP2, THRAP3, THRB, TJP1, TJP2, TKT, TM2D1, TMEM132D, TNKS, TNRC6A, TNRC6C, TOMM7, TOP2A, TOX, TPD52, TPM1, TPM2, TPR, TPST1, TPT1, TRA2A, TRAK1, TRIM24, TRIM71, TRIO, TRIP11, TRIP12, TRRAP, TSC2, TSHZ3, TSNAX, TTC17, TTC3, TTC9, TTF2, TTLL5, TUG1, TUT4, TXLNG, U2AF2, U2SURP, UACA, UBE2D3, UBE2E1, UBE2E2, UBE2E3, UBE2Q2, UBE3A, UBP1, UBR4, UBR5, UBXN4, UCHL1, UGGT1, UGP2, UNC50, UPF2, UQCC1, UQCC5, USO1, USP28, USP34, USP44, USP45, USP7, USP9X, UTF1, UTRN, UVSSA, VASH2, VCAN, VIRMA, VMP1, VPS13C, VPS8, VSNL1, VTI1A, WAC, WDHD1, WDR26, WEE1, WSB1, WWC2, WWP1, XKR6, XPO1, XRCC5, XRCC6, YAP1, YTHDC1, ZBTB20, ZBTB7A, ZC3H18, ZFC3H1, ZFTA, ZGRF1, ZIK1, ZKSCAN1, ZMYM2, ZNF121, ZNF133, ZNF512, ZNF516, ZNF519, ZNF589, ZNF621, ZNF638, ZNF652, ZNF695, ZNF721, ZNF730, ZNF732, ZNF827, ZNF850, ZNF875, ZNF90, ZRANB3, ZSWIM6, ZZZ3
Column: NIHMS1834785-supplement-2.xlsx-hPSCs_RN016P_peaks-genename
Caption: 28.9% or 68 genes have been identified as direct FMRP targets in these systems (**Table S1**)

Genes (66): ADARB1, AGPAT3, AKAP12, ALK, ANK2, ARK2C, B3GALT5, BACE2, BACH1, BRCA2, CEBPA, CHODL, CHST7, CIDEA, CYYR1, DIAPH2, DIP2A, DMD, DRP2, DYNC1H1, EEF2, EVA1C, FAM3B, FARP1, FHOD3, FRMPD4, HEPH, HUNK, IGSF5, KIF1A, KIF1B, KIF5C, LRCH1, MAP1B, MAP3K7CL, MET, NCAM2, NEDD4L, NEFM, NES, NHS, PCBP3, PCNT, PCP4, PDE9A, PDS5B, PHLPP1, POU3F2, PTPRM, RET, ROS1, RRP1B, SIM2, SLC14A1, SLC37A1, SPATA13, SPTAN1, STAG2, STEEP1, TBL1X, TCP10L, TIMP1, TMEM187, TTC3, UMODL1, USP25
Column: NIHMS1834785-supplement-2.xlsx-Neuron_RN016P_peaks-genename
Caption: 28.9% or 68 genes have been identified as direct FMRP targets in these systems (**Table S1**)

Genes (68): ABCG1, ADARB1, AGPAT3, APP, BACH1, BRWD1, C21orf58, C21orf91, CBS, CCT8, CFAP410, COL18A1, COL6A1, CXADR, DIP2A, DOP1B, DSCAM, DYRK1A, ETS2, GABPA, GATD3, GET1, HLCS, HMGN1, HSPA13, HUNK, IFNAR1, ITSN1, KCNJ6, LRRC3, LSS, LTN1, MCM3AP, MORC3, MRPS6, NCAM2, NRIP1, OLIG1, PAXBP1, PCBP3, PCNT, PDE9A, PDXK, PFKL, POFUT2, PRMT2, PTTG1IP, RCAN1, RRP1, RRP1B, SCAF4, SIK1, SLC19A1, SLC5A3, SLX9, SOD1, SON, SUMO3, SYNJ1, TIAM1, TRAPPC10, TRPM2, TTC3, UBE2G2, URB1, USP25, WDR4, ZBTB21
Column: NIHMS1834785-supplement-2.xlsx-FMRP_target_lists-HSA21-encoded_gene
Caption: 28.9% or 68 genes have been identified as direct FMRP targets in these systems (**Table S1**)

Paper: PMC9465809 (part 5 of 5)
